Paper: PMC4939892
Source: Rummagene, which extracts columns of genes from supplementary tables. Genes are given as human symbols even where the study used another organism, and not in the table's order.

Column: CJP2-1-212-s012.xlsx-E-S_EMT_lower_filter-Sup_Table_6b_RNA-seq_based_expression_of_E_and_S_components_of_sarcomatoid_RCC_with_respect_to_EMT_genes
Caption: Table S6b. RNA‐seq based expression of E and S components of sarcomatoid RCC with respect to EMT genes  Click here for additional data file
Genes (47): STEAP1, MSN, MST1R, COL5A2, SNAI2, MMP2, TFPI2, IL1RN, KRT19, SPARC, VPS13A, COL1A2, SNAI3, TMEM132A, CDH1, TCF4, CAV2, AHNAK, ITGAV, GNG11, SNAI1, CDH2, SOX10, CAMK2N1, WNT5B, SERPINE1, VCAN, CALD1, TWIST1, SPP1, OCLN, RGS2, MMP9, TIMP1, IGFBP4, COL3A1, NUDT13, TSPAN13, WNT5A, VIM, MITF, BMP1, ITGA5, GSC, FOXC2, DSP, MMP3

Column: CJP2-1-212-s009.xlsx-Report09-Ttest-EvsS_ccB-Unnamed_1
Caption: Table S4. Microarray based expression of E and S components of sarcomatoid RCC with respect to poor prognosis ccB genes  Click here for additional data file
Genes (16): USP4, CYB5R2, SYTL1, ALDH1A2, NPM3, MATN4, TPM4, CDH3, BCL2L12, SAA4, KCNN4, KCNK6, SLPI, GALNT10, TTLL3, AP4B1

Column: CJP2-1-212-s011.xlsx-Report09-Ttest-EvsS_EMT-Unnamed_1
Caption: Table S6a. Microarray based expression of E and S components of sarcomatoid RCC with respect to EMT genes  Click here for additional data file
Genes (50): BMP1, CAMK2N1, TIMP1, GNG11, MSN, ITGA5, COL1A2, OCLN, TFPI2, CAV2, MMP3, MST1R, SPARC, SNAI3, TMEM132A, DSP, ITGAV, IGFBP4, CDH1, AHNAK, SPP1, FGFBP1, TCF4, SNAI2, WNT5A, IL1RN, GSC, SNAI1, MITF, TWIST1, WNT5B, TMEFF1, SOX10, STEAP1, COL3A1, KRT19, FN1, TSPAN13, CALD1, VCAN, CDH2, COL5A2, MMP9, FOXC2, RGS2, SERPINE1, VPS13A, MMP2, NUDT13, VIM

Column: CJP2-1-212-s010.xlsx-Report09-Ttest-EvsS_ccA-Unnamed_1
Caption: Table S5. Microarray based expression of E and S components of sarcomatoid RCC with respect to good prognosis ccA genes  Click here for additional data file
Genes (60): PDGFD, FAHD1, LEPROTL1, CFAP68, HOXC10, EHBP1, TCEA3, ACAT1, ITGA6, TLR3, FZD1, PHYH, AQP11, MAPT, PRKAA2, STK32B, SLC1A1, GIPC2, PLIN2, ACBD6, TCN2, PTGR2, ALDH3A2, ST13, PMM1, FLT1, GHR, ECHDC3, SPRYD7, ACADL, HOXA4, NPR3, GALNT4, BOD1, NETO2, MAOB, NMT2, RNASE4, ACAA2, KCNE3, MAP7, RBMX, SLC4A4, SLC4A1AP, PURA, AFG3L2, PIGP, ESD, GPANK1, YME1L1, RAB3IP, BNIP3L, OSBPL1A, HSPA4L, TUSC1, ARSL, B3GNT6, NUDT14, CWF19L2, MRPL21

Column: CJP2-1-212-s008.docx-0-Gene
Caption: Table S3. Correlation of sarcomatoid biomarkers with tumour grade and survival in non‐sarcomatoid RCC  Click here for additional data file
Genes (22): IL32, RUNX2, ASCL2, DAND5, CTXN1, TRIM3, IGSF6, ALDH1A3, LTA, KRT17, PILRA, RBP1, SEMA6B, LRRC26, ANXA8L1, ABHD16A, LRRC45, ITPKA, EEF1A2, MFAP2, PHRF1, PTPRC
